Source: Rummagene, which extracts columns of genes from supplementary tables. Genes are given as human symbols even where the study used another organism, and not in the table's order.

Genes (13): CCNB2, ENG, FN1, KDR, MMP3, MT-CO2, PECAM1, SERPINE1, SMAD1, SMAD3, SMAD4, SNAI1, VIM
Column: ijms-25-06163.nxml-Table_1-Genes

Paper: PMC11172626
